Source: Rummagene, which extracts columns of genes from supplementary tables. Genes are given as human symbols even where the study used another organism, and not in the table's order.

Genes (173): ARNT ATF1 ATF2 ATF3 ATF7 BHLHE40 BMAL1 CEBPA CEBPB CEBPD CEBPG CLOCK CREB1 CREB3 CREM CTCF E2F4 E2F6 E2F8 EGR1 ELF1 ELF3 ELF4 ELK1 ELK4 ERF ESF1 ESR1 ESRRA ETS1 ETV4 ETV5 ETV6 FOS FOSL1 FOSL2 FOXA1 FOXA2 FOXA3 FOXC1 FOXJ3 FOXK1 FOXK2 FOXO1 FOXP1 GABPA GATA2 GATA3 GATA4 GMEB2 HES1 HES2 HINFP HLF HNF1A HNF1B HNF4A HNF4G IKZF1 IRF1 IRF2 IRF3 IRF9 JUN JUNB JUND KLF11 KLF12 KLF16 KLF4 KLF6 KLF9 LIN54 MAFF MAFG MAFK MAX MAZ MEF2A MEF2D MLX MLXIP MNT MTF1 MXI1 MYC NEUROD1 NFAT5 NFATC3 NFE2 NFE2L2 NFIB NFIC NFIL3 NFYA NFYB NFYC NR2C2 NR2F1 NR2F2 NR2F6 NR3C1 NR5A1 NRF1 ONECUT1 ONECUT2 PATZ1 PBX2 PBX3 PITX1 PKNOX1 PRDM15 RARA RARG RBPJ RELA REST RFX1 RFX3 RFX5 RORA RREB1 RXRA RXRB SOX5 SOX6 SP1 SP5 SPDEF SREBF1 SREBF2 SRF STAT5B STAT6 TCF12 TCF3 TCF7 TEAD1 TEAD2 TEAD3 TEAD4 TEF TFDP1 TFE3 THAP11 THRA THRB USF1 USF2 YY1 ZBTB14 ZBTB26 ZBTB33 ZBTB7A ZEB1 ZFP14 ZFX ZKSCAN1 ZKSCAN5 ZNF24 ZNF263 ZNF281 ZNF317 ZNF331 ZNF384 ZNF460 ZNF530 ZNF549 ZNF574 ZNF740 ZNF768 ZNF8 ZNF816
Column: media-2.xlsx-Sheet1-Protein

Paper: PMC10659273
